Paper: PMC5131182 (part 2 of 2)
Source: Rummagene, which extracts columns of genes from supplementary tables. Genes are given as human symbols even where the study used another organism, and not in the table's order.

Column: NIHMS830741-supplement-Sup_File1.xlsx-GO_0002376_Immune_Syst_Process-GO_0002376_Immune_System_Process
Caption: table describing the GO terms used and the lists of genes is provided in **Supplemental File 1**
Genes (1691): PSMC2, FASLG, THEMIS, ITGB7, CXCR5, SIRPA, MID2, ICOSLG, LAIR1, HLA-DOB, CCL21, FGF7, CALR, UBB, SEC61B, H2BC11, TRAT1, FTH1, NLRP1, HLA-B, CASP9, GLG1, CFL1, S100B, MBL2, REG3G, MAP3K7, ADCY4, BRK1, MEF2C, AICDA, FOS, C1R, PIK3CG, HLA-DQA2, C4BPA, PDE4B, FGF16, CD7, GZMH, SARM1, FLT3, ERAP1, TLR6, FCAR, MYO1G, SCG2, CNPY3, ERBB3, POLR3H, PRG3, IFNGR1, CXCL10, AGO1, ZFP36L2, APOBEC3G, RPS6KA3, TAP2, CD58, SEC24D, POLR3K, GSK3B, SLC7A8, DEFA1B, LIG4, TRIM68, IRF1, SPTBN2, PSMA2, ATP1B2, IL11, HFE, PLA2G6, LGALS3, CCL15, ELK1, NHEJ1, MTOR, TLR4, CD36, C1RL, KIF13B, HLA-E, KIF11, RAB33A, UBE2D3, MT1G, P2RX7, TNFSF9, FGF6, PLSCR1, CD209, ITGA3, LCN2, RELA, TUBB, FGF10, SH2D1B, HMGB1, CD40LG, APOB, LTF, BLK, PRKDC, CYFIP2, MAP3K8, PSMD7, SAMHD1, S100A13, CGAS, DEFB4B, CAMK2G, MYD88, RORA, GRAP2, FYN, SLC7A5, PIGR, HLA-DQB1, B2M, PSMA5, LYL1, PGLYRP4, HLA-G, PAX5, ARIH2, ITGA4, MYO10, UBC, NKX2-5, CCL16, MICB, PSME3, CD4, SBSPON, ESAM, MNX1, DNAJA3, TNFSF10, MYO1C, KIF22, RELB, IFNA2, SUMO1, CIAPIN1, IL4, CTSE, TREML2, GPI, TRIM34, PSMC1, IL17A, CXCL5, DEUP1, RAB10, C7, PLEKHA1, KLRF2, SIRPG, ADAM8, TNFRSF14, CRK, INPP5D, UNC93B1, ATP7A, MAP3K14, PRKCD, CASP8, PRKD2, HDAC9, VAV2, ITK, SOS1, CD34, BCL10, FCGR2A, ILF2, HYAL2, CMKLR1, IGBP1, SIGLEC15, CHIT1, ULBP3, LST1, PTGER4, EXOSC9, IL36RN, PSMB5, SIGLEC14, TNFSF14, STING1, PIAS1, SAR1B, AP1G1, DNAJC3, SEC61G, APP, CD28, CTSB, XRCC5, MEF2A, VASP, IL2RG, MNDA, L3MBTL1, HSP90AB1, SLC26A6, THBS1, HAMP, DYNC1LI2, CD300LF, TRAF3, APLN, LY75, AP2A1, PSMB9, TGFBR3, DEFB134, DDOST, RNASEL, FADD, TLR10, BMP6, PODXL2, SLC7A6, KIF3A, SBDS, ANXA1, CLEC4M, TCF21, PRKAR2B, CRHR1, FGF4, DYNC1I2, DMBT1, RPS6KA2, PLA2G1B, BMPR1A, PSMD5, C3AR1, CCL28, LCP2, OASL, BTNL8, KIF3B, TRIM5, NCKAP1L, TNIP2, S100A8, EIF2AK2, BTN3A1, CXCR1, KIF26A, CTNNB1, CCR9, BPIFB3, AZGP1, TRIM62, IL12RB1, IRF6, MECOM, CCR1, TNFSF4, HRH2, SOD1, DCTN2, CCL18, IRF8, VNN1, DUSP3, FSTL3, STXBP2, ITGAX, ITGB2, UMOD, DEFB104A, PTK2B, GRK2, MIXL1, HLA-DPB1, DEFB127, PRKCA, FLCN, OSBPL1A, KAT8, PTMS, IFITM1, LCP1, MCM3AP, ADCY5, EPRS1, SIKE1, KIF15, UBE2D1, FCGR1A, DAPK1, POFUT3, PTX3, EDN2, IL27, SECTM1, ATF1, CXCL9, FOXJ1, SLC3A2, IRF9, FOXO3, WNT2B, IRF7, ARPC2, TEC, FGF5, NFKB1, TCF12, ADCY8, INHBA, ADA, PSMC5, CKLF, BLNK, WASL, ACTR3, ORAI1, MALT1, CFB, FOXP3, IKBKE, FGR, DOCK1, LILRA1, APOBEC3D, IRAK4, DPP8, GBP1, NCOA6, FCMR, RNASE3, PPP3CA, TRPM4, PSMB6, POLR3A, HRAS, PIK3C3, DUSP6, KLC1, UBE2N, ABI1, KLRG1, PPIL2, CD86, DEFB128, GOLPH3, APOBEC3B, EREG, PNP, TREM2, MAG, CSF2, CCL3, TNK1, PANX1, FCN2, NFKB2, TCF7, ADCY6, CCL26, STOML2, DHX36, CD96, ATM, GZMB, CD300LD, STXBP3, AKIRIN2, DCTN3, C8G, PGM3, CXCL14, ENPP3, DEFB108B, FGF17, PRKACA, HIPK2, YWHAB, ETS1, DEFB123, IL6, ITPR2, CD48, CLEC6A, CD79B, XCL1, C1QBP, TAL1, CEACAM8, CYLD, NCR1, GATA2, CD79A, PSMA6, TYK2, PIK3R4, IL1R2, TICAM1, MARCO, CXCL1, IL34, PSMC6, C6, PTPRC, IRS2, AHSP, FER, THBD, PDPK1, MICA, DEFB126, CXCL2, ITGA6, TXNIP, TLR1, ZAP70, POU2AF1, MAPK14, COL1A1, RAET1G, GLI3, CFH, LTB4R, GPR65, PTPN11, MLF1, NCKAP1, PRKAR1A, CACNA1F, HLA-DRB4, ADAMDEC1, CD80, IL12A, TLR2, CREBBP, IFNA6, MAPK3, BIRC2, ARHGDIB, PREX1, POLR3GL, DHRS2, BATF, LILRB1, KAT6A, TRIM35, OSM, CDC42, MED1, ACTG1, SEC61A2, MSRB1, IL5, DYNLL1, PRTN3, APOBEC3H, FAM111A, LGMN, NOTCH1, KITLG, BTN3A2, PDCD1LG2, NAIP, ZNF3, CTSG, CHIA, KCNN4, IL18R1, MID1, EGFR, TIRAP, ADCY9, RACGAP1, TNFRSF17, PDE4D, DEFB115, DEFB121, FCRL4, TRIM15, PGLYRP1, RAB34, SERPING1, DLL1, CHST4, S100A12, DEFB119, NFAM1, CENPE, IL10RB, NLRP4, SRMS, ADAM15, CCL20, POU2F2, RPS17, FLT1, PNMA1, IFI30, IFNLR1, VAV3, PARP1, TPO, ATG5, MAPK11, MS4A1, PTPN1, AP1M2, ADAR, ARHGEF2, CORO1A, TRIL, FGF19, ANXA2, TLR3, IFNA8, PPP2R5D, PSMD6, TAB3, PPBP, SRPK2, ADCY1, CD46, TBX1, RAB7A, AKT1, DEFB124, REL, BTK, LILRA4, CD44, C1QA, TGFBR1, COLEC12, NCR2, CD1B, MRE11, DEFB135, RASGRP4, CTSC, PRKCB, PSMD13, CCR5, LILRA5, NCR3, ATP6V0A2, KIF2A, CD300A, MX1, ART1, GPLD1, PSMD11, MIF, MATK, KLRK1, LY86, PSMD3, MAPK7, IL13, TNFRSF11A, BAD, APOBEC3F, GBP3, POLL, KL, SEC24C, CNR2, F12, CTSS, CXCL11, POLR3F, NOTCH2, DAPK3, CCL11, CCL3L1, BAX, NCK2, DDX3X, MOV10, ZBP1, CXCL13, TNF, NFKBIB, FOXP1, ECSIT, ADAM17, CCR10, CERT1, FAU, LAX1, DEFA6, MAPKAPK2, IL31RA, GAS6, DEFB4A, FCGRT, CD180, RAB32, SLC7A9, HLA-F, FGF8, JAK1, SEC24A, CRIPTO, PROCR, C1S, ANGPT4, DDX41, IL2RA, CTSH, CCL22, MERTK, CRIP1, CLEC10A, RPS6KA5, PIK3CB, DYNC1I1, PF4V1, TSC2, DAB2IP, FGA, KIF3C, DEFB106B, RAB5B, HRH1, TAPBP, PRKD1, TRIM21, CD1E, NPEPPS, IL7, AGER, TNFSF13, USP18, CBFA2T3, TLR7, NRG4, PTK2, ACE, KIR2DS4, SLC16A1, VAMP7, TRIM31, XBP1, HLA-DMA, LILRB4, GAPDH, RNF135, BECN1, NCK1, TGFB1, RIPOR3, DDX60, DEFA4, C2, ATP1B1, RET, RIPK1, RUNX1, CCL17, ARF1, PSMA1, BNIP3L, IL1A, PTAFR, KIF23, HSP90AA1, LRRC17, TNRC6C, TFEB, PSMA4, EMP2, TNFSF12, AIMP1, CYBB, FOXO1, CD300LG, CYP11B1, BTN3A3, POLR3G, TKFC, LTB, PLCG2, CD19, PTGDR2, C1QB, PDE1A, EP300, CD8A, CALM2, SEC31A, ENPP1, IL32, CXADR, ZNF175, APOBEC3C, PGLYRP3, FRK, HLA-DQB2, CITED2, GCH1, AZU1, DCTN6, LILRA2, IFITM3, TLR9, PDGFRB, CD83, C5AR1, MT2A, TANK, PYDC1, KRT1, CCR7, CYP27B1, TAX1BP1, ZC3H8, SNX10, SNX27, SRC, KRAS, CD300C, RBCK1, BMP4, CCL1, PSMD14, MELK, ACTR1B, LBP, FCER1G, KRT16, ICAM1, MAPK1, IP6K2, HLA-DRA, TGFB2, FOXO4, STYK1, NRAS, SHH, POLR2F, ACTR2, IL36R, CHRNB2, PRG2, IL27RA, TRIM4, BST1, MAP3K5, IFI16, C4BPB, IFNAR2, CCR2, CTLA4, PSMB3, CD70, EXOSC4, IGSF6, ZBTB1, RNF31, PHLPP1, BATF2, POLR1C, IRF3, SEMA3C, RPS24, FRS2, BTLA, CXCL16, INHA, GAB1, SLC16A8, SLAMF1, PRKAR1B, CD1C, CHID1, CLCF1, IFIT1, AIF1, RNF8, NCAM1, RAB3C, ELP1, CD59, CSK, CFHR5, PSMD12, JAG2, BPI, FLVCR1, IRAK2, TNRC6A, CAV1, PSMB7, FLT3LG, CCL23, AP1S2, ITPR3, MAP2K3, ZNF385A, CTNNBL1, IRAK1BP1, PSMD2, AKAP17A, HCK, KLB, CCL27, ARPC4, MEFV, TNFSF18, NFATC1, CNIH1, DNM2, PRKCG, CR1, IL1R1, CD164, GLO1, LAMP3, HES1, IL4R, IFI35, CLEC4D, PSTPIP1, HLA-DOA, ELMOD2, TNRC6B, BIRC3, CARD11, CHUK, TNK2, FGF22, VAV1, PLEK, AP1S3, ABCF3, TBX21, SLA2, IL1B, PXDN, CD93, DEFA1, KLRD1, C3, FCAMR, ACTR1A, PDIA3, IFNL4, CANX, TRIM11, EPHB3, WIPF2, H2BC12L, C4B_2, JAM3, RIPK3, PIK3R1, IL24, RAB3B, SYK, BTC, HLA-DMB, HERC5, CCL8, PIR, BAIAP2, EPB42, HHLA2, ITGAL, IL10, CCR8, IFNA16, RAB17, C8A, RASGRP1, ENDOU, EBI3, IL36G, IFNL1, CR2, NFIL3, MAP2K6, CHD7, RICTOR, GLRX5, CD3G, SKAP1, KIFAP3, GRB2, CREB1, APOBEC3A, EPS8, PKHD1L1, FARP2, CLEC4A, VAMP2, ADAM10, IL2, CDKN2B, PTPRO, YES1, IL33R, EXOSC3, FCN3, MS4A2, CTSK, CD47, HSPD1, PSMF1, PRKCE, LAT, SELPLG, CIITA, SUGT1, CD3E, RGCC, LNPEP, KDR, RAET1E, SLC25A38, XCL2, NCF1, NLRC5, CAMK4, IGF1R, EFNA2, SLC7A7, KIR2DL1, FGF23, PDE1C, PRLR, PSMB10, NLRP3, AGO2, PML, HDAC5, KLF4, PDGFRA, FES, DHX9, PITX2, C9, IRF5, KLF1, TGFBR2, LIME1, CLTC, IL21, CALM1, ACKR4, CXCL12, PSMB2, GRB14, SPN, CRP, TNFRSF21, IFNA4, CD1A, F2, ANXA3, TRIM14, EGR1, PIK3AP1, RAF1, PRKCQ, CTSD, CASP10, SELP, WIPF3, GBP6, KYNU, HHEX, LEF1, TLR5, IL37, LAT2, IRAK3, ITGA5, PRF1, JAK3, LIF, FFAR2, GPR183, PLPP4, CALCA, TREX1, ACKR2, IL1RAP, LILRB3, IL17B, MSN, DCTN4, OPRK1, SELE, COL1A2, CDKN1A, ASH2L, S1PR1, PDCD1, FGFR1, CSF3, RIPK2, APOL1, RILP, CASP1, PPIA, ISG20, PLCG1, ULBP1, CRACR2A, LTA, CCL14, RFTN1, TPD52, TREML1, ZEB1, HSP90B1, NOD1, IFNAR1, DEFB118, ADCY3, JAG1, DUSP7, ISG15, SAA1, TNFAIP3, CD55, VEGFA, ITGAD, FYB1, CCL19, CEACAM6, KLF6, PELI1, PDE2A, SERPINB9, TRIM32, KIF5A, TAPBPL, HLA-DRB3, CD8B, IFNL2, FGFR2, FN1, GALNT2, POLR2E, CAMK2A, MYH2, S100A9, GRB7, CCL2, CAMK2D, SNAP23, UBE2L6, C5, PAG1, IFNA21, AIRE, GATA1, EXOSC5, ITGB1, JUN, C4B, MILR1, FFAR3, STAT1, CALM3, ADARB1, MSH6, ZFPM1, IFNE, PELI2, PTPN2, RAC1, CD84, CPLX2, IL9, SEC23A, KIR3DS1, IL7R, FGF9, PAK2, PTEN, SQSTM1, IKZF3, MKNK2, IL33, SYNCRIP, EGF, POLR3C, MAP3K1, PRDX3, TPP2, OTUB1, RPS27A, KIF4B, TRIM25, UBA52, PLD2, NOD2, ACIN1, AGO4, HLA-DRB5, MASP1, CHI3L1, IFNGR2, AQP9, C8B, ILF3, HLA-DQA1, RPS6KA1, TNFSF15, BCL2, CFD, C1QC, TRIB3, JAM2, HP, MSH2, CFI, DYNC2LI1, EXOSC6, RORC, CCL25, DHX58, MAPKAPK3, ARPC1A, IL18RAP, OAS1, VCAM1, UBA7, UBD, DEFB103B, SP100, PSME1, GPER1, FCGR3A, S100A7, PSMC4, LY96, ABL1, DEFA3, CTSF, EDNRB, ICOS, RRAS, MAP2K4, OTUD7B, IRGM, PTPN22, AIM2, MLH1, ERAP2, ITGB3, MAP2K2, KIR2DS2, PCBP2, PRKCSH, NLRP10, TINAG, PDGFA, GBP2, MAP4K2, F11R, PSMD9, PRKACB, LGR4, H2BC12, WAS, IKBKG, DOCK8, UBE2V1, OLR1, ENPP2, RAB8B, INPPL1, THOC5, ST6GAL1, PIP5K1C, CLEC7A, BCAR1, PTK6, DOK2, IL23A, YTHDF2, GNL1, KIF4A, POLR3D, AP2B1, MAPK8, PCID2, TNFSF13B, DEFB132, TINAGL1, CLEC5A, CD27, OCSTAMP, DOCK2, LCK, PSMB11, MR1, RAB35, IL31, VSIG4, ITPR1, LRRC8A, TNIP1, PF4, ANGPT2, AXL, G6PD, PSMA8, SH3GL2, BAG6, DYRK3, NOTCH4, DEFB131A, CLU, HIPK1, LILRB2, DYNC1H1, TRIM56, IL18, FGFR4, PIN1, NECTIN1, SSC5D, MMP9, TNFRSF4, IFNA13, SBNO2, IFNG, TRIM26, IL36A, CEBPG, ENAH, AP1M1, PROC, PYCARD, RNF168, TXK, SELL, DYNC2H1, FGF1, GSK3A, SIT1, TREM1, NRROS, CACTIN, CEACAM1, FCGR2B, RNASE7, CD300E, RAG1, EFNA4, CIB1, BPIFB1, PSMC3, IRS1, WNT10B, RPL13A, HCAR2, MST1R, WIPF1, SLC11A1, IRF4, LRP5, OAS2, OTUD5, RPS14, SMAD3, ITGAM, TLR8, JAGN1, ITCH, PDE1B, CD177, MBP, CSF1R, ADGRE2, MMP1, DTX4, OTULIN, FGF18, RHOH, TRIM22, ABCB5, FOXE1, DYNLL2, RPL39, POLR3E, PSMB8, PIK3CD, FGF20, HELLS, SNRK, IFNW1, TFE3, CCL4, TRIM27, OPRD1, GAB2, BANK1, DDIT4, IGLL1, ADCY7, POLR3B, STAT2, LILRB5, SNCA, IFIT5, SIVA1, ALAS2, SKAP2, GCNT1, APCS, NFATC3, NFATC2, SOX4, SLAMF7, RAET1L, GZMM, CASP3, CDK13, SLC7A11, KIR2DL3, FCGR3B, IFNL3, IFNK, POLR2K, CAPZA1, HLA-DRB1, SLC7A10, DEFB116, PRELID1, BCAP31, CD274, NR4A1, CST7, PIK3R2, GEM, PTPN6, TNFAIP1, XRCC6, HBEGF, GATA3, BNIP3, BMX, IL20, EPHA2, ACOD1, CRCP, PGLYRP2, ADAM9, GFI1B, SMAD6, SUSD2, IFNA1, NFKBIA, IL15, IFIT3, AGO3, IFI44L, SRPK1, GTPBP1, PSMD8, TRIM38, TAB1, PRKX, IK, H2BC3, IRAK1, EDN3, TRIM13, NLRC4, MAPK10, CCR6, HAND2, CARD9, TEK, STAT6, CAPZA2, CDKN1B, ATP5IF1, DEFB106A, RPS19, BLMH, TUBB4B, INS, IFNA5, TAP1, FGB, NRG1, CITED1, CDK1, PSME2, CFP, KMT2A, DCTN5, CCL4L1, CTSW, HOXB4, PSMB4, HLA-A, PRKACG, MAVS, HMHB1, AP1S1, CCL13, LIMK1, PADI4, TOLLIP, RAB4A, S100A14, HCLS1, CD14, KIF2B, CHI3L2, FKBP1A, CD207, IFNA10, PAK1, F2RL1, TENM1, S1PR4, CYBA, TNFSF11, BSG, KIT, WASF2, MSH3, SIX1, AP2M1, CD247, IL36B, ATP1B3, HLA-DPA1, VTN, DMTN, JAML, CCL5, CAMK2B, CD40, FST, BMI1, TXN, ARPC3, PSMB1, KIF2C, C4A, IFITM2, POLR2L, PSMA7, VSTM1, AKT1S1, EDN1, FNIP1, JAK2, ADSS2, WNT5A, H2BC21, RFX1, CD244, ANKRD17, MYH9, DEFB125, BCL2L1, ACTB, SEMA4D, CD74, SEC61A1, PRG4, PPP3R1, MADCAM1, APOA4, FCER1A, DCAF1, SPACA3, OAS3, NLRX1, KIR3DL1, PROS1, IL3, HMGB2, CFHR1, RAB27A, AQP4, CD300LB, CXCL8, TCF3, TNIP3, FCN1, CEBPB, ADCY2, CXCL6, CTSL, NCKIPSD, CCL7, PPP2R3C, BST2, IL18BP, IL26, L1CAM, IL6R, CCL3L3, PMS2, FGF3, ERBB4, DEFA5, CYSLTR2, SLFN11, TRIM8, TRIM28, IL21R, ADSS1, DBNL, CX3CL1, TAB2, IFIT2, ITGB5, NUDCD1, RGS1, PDGFB, SHC1, SEC24B, ABCC9, NOS2, SFTPD, MAP2K7, LYST, TICAM2, KMT2E, TNFSF8, ELF4, TET2, TNFSF12-TNFSF13, JCHAIN, SP7, IFI6, CD2, NBEAL2, AP1B1, THY1, GZMA, BATF3, HMOX1, MAP2K1, FAS, DCSTAMP, KIRREL3, RPS6KB2, CALCOCO2, SOCS3, IRF2, DCTN1, SLC16A3, TMIGD2, PPARG, MEOX1, DEFB129, RSAD2, IL12B, CLTA, CLEC2A, PTBP3, DEFB104B, PSMA3, CXCR4, IFNA17, KLRC2, MASP2, PSMD1, TRAF6, SP2, ANGPT1, AP2S1, IFNA14, ZC3HAV1, NCF2, CHRNA4, VTCN1, BPIFA1, MDM2, MLST8, VPS33A, AP2A2, MAEA, IL1RN, ROCK1, TMOD3, CCL24, IL16, RAG2, CSF1, PRKRA, GP6, HDAC4, HLA-C, CTSV, RNF125, ZP3, CD3D, ZBTB16, ELMO1, PRKAR2A, ULBP2, DPP4, SPG21, CD38, IL23R, SEC13, CLEC4C, UBE2A, TBK1, CXCL3, CRISP3, DEFB1, KIF18A, ARPC5, IFNA7, CLNK, LRRFIP1, FGFR3, PRSS3, SIRPB1, FGF2, LILRA6, TRAF2, MAPKAP1, PMAIP1, SIRT2, ERBB2, TYROBP, CEBPA, THEM4, LYN, IFNB1, PPP3CB, SFRP2, MAPK9, EPO, SEMA7A, PSMD4, LILRA3, MX2, NCF4, NRG2, DUSP4, CCR4, PAK3, RIGI, CD1D, SIN3A, ATG12, POLR1D, CD276, PHLPP2, ELMO2, IRAG2, IL19, CTPS1, XAF1, CXCR2, SFRP1, ABL2, PSMD10, ITGAV, TIPE2, GPSM3, IKBKB, EOMES, ZNF160, TBKBP1, UBE2D2, SOCS1, VIPR1, IFIH1, DEFB103A, POLR2H, RAB6A, PSME4, EDA, KLC2, ATF2, PIK3CA, NLRC3

Column: NIHMS830741-supplement-Sup_File1.xlsx-GO_0016570_Histone_Modification-GO_0016570_Histone_Modification
Caption: table describing the GO terms used and the lists of genes is provided in **Supplemental File 1**
Genes (318): SUV39H1, TAF5, JADE1, UTY, CRTC2, YEATS4, DPY30, POLE4, LDB1, SIRT1, RNF168, ING3, CARM1, ZNF335, GTF3C4, BRCC3, PCGF1, PRMT3, KDM5C, PRKAA1, UBE2U, BRPF1, LEF1, PRMT2, USP51, RTF1, SPI1, TRRAP, SAP130, SIRT6, RYBP, TADA1, MBD3, TBL1X, KMT5A, SETDB1, RUVBL1, RNF8, SATB1, IRF4, TAF12, CDYL, HDAC2, AURKC, EPC1, KAT5, USP22, CCNB1, RIOX1, RNF40, TAF9, PRMT1, ELP3, SIRT2, SUV39H2, ELP4, WDR82, KDM7A, TADA2B, HLCS, PRDM9, TAF1L, SETD2, MORF4L1, NCOA2, NSD3, HDAC5, HCFC1, HDAC3, CDY2A, BRD8, SMYD1, SIRT7, KMT2B, KAT6B, BRMS1L, KMT2E, NCOA1, DTX3L, RNF20, DDB2, KAT2A, MYSM1, DDB1, KDM8, RPS6KA5, H4C13, HOPX, CLOCK, EYA1, KMT2D, CDK1, ASH1L, ARID4B, DOT1L, PRMT7, USP49, SETD3, METTL8, EED, PRKCA, SMYD2, CHEK1, USP21, UBE2B, H4C12, KMT2C, H4C14, ACTL6A, PRMT5, PRDM2, FBL, HIPK4, EHMT1, USP7, MBIP, SETD1B, SETD1A, H4C9, PRKCB, PER1, TAF1, ATXN7L3, ELK4, JMJD6, ING5, RUVBL2, KDM5D, EZH1, HAT1, TCF3, SUPT7L, TRIM37, ATM, SMARCAD1, PRDM14, TET2, KMT5B, PER2, MYOD1, H4C5, HDAC11, DMAP1, COPRS, RBM14, PRDM5, SFPQ, KDM4C, HDAC9, HDAC6, RING1, PRDM8, CXXC1, CTCFL, HDAC10, TADA2A, CREBBP, PRMT6, RAG1, LEO1, PRMT8, TRIM16, CDY2B, MEAF6, CTR9, PAXIP1, EP400, SKP1, TBL1Y, ATXN3L, KDM6B, REST, H4C15, PHC1, H4C4, SUDS3, EYA3, CTBP1, AURKA, KANSL1, KDM4A, H4C8, PRKAA2, MAP3K12, ATXN7, JAK2, RNF2, KMT2A, MECP2, HSF4, LOXL2, BCOR, TAF5L, JADE3, SRCAP, NACC2, TADA3, KANSL2, H4C2, OGT, SGF29, BRD4, KAT6A, ATF2, UBE2A, BAZ2A, TBL1XR1, SIN3B, BAZ1B, BRMS1, PKN1, EYA2, NAA60, APBB1, SALL1, VRK1, ASXL1, JADE2, CUL4B, CPA4, POLE3, H4C16, H4C11, CHD5, CDK2, MTA2, KAT7, TAF10, TAF6L, WDR5, CDY1B, TET3, SETMAR, NSD2, ARID4A, PADI4, SIRT3, BRPF3, PRDM7, EZH2, NCOA3, SKIC8, HASPIN, KDM4D, H4C1, DNAAF10, MSL2, PHF2, KDM1B, WAC, BRD1, EHMT2, BRCA2, KDM3A, RBBP5, HDAC7, UBE2N, KDM1A, UHRF1, RPS6KA4, CDY1, HDAC8, HUWE1, HMGA2, KAT8, PCGF2, UBR2, H4C6, CDC73, EP300, SETDB2, MCRS1, MAP3K7, SUZ12, USP16, BAP1, ING4, USP15, KDM2A, KDM5B, PIM3, ENY2, PHF20, PHB1, PPM1F, NSD1, KAT2B, PAF1, SETD7, MT3, PADI2, NAA50, MSL1, SMARCA4, KMT5C, HDAC1, MED24, KANSL3, DR1, CBX8, DCAF1, KDM6A, AURKB, SMYD3, MSL3, ASH2L, H4C3, UBE2E1, SUPT3H, PRDM6, USP3, KDM2B, HDAC4, UIMC1, MEN1, SIN3A, PHF8, YEATS2

Column: NIHMS830741-supplement-Sup_File1.xlsx-GO_0006260_DNA_Replication-GO_0006260_DNA_Replication
Caption: table describing the GO terms used and the lists of genes is provided in **Supplemental File 1**
Genes (203): FAM111A, POLB, ZPR1, CCNE1, DTD1, RFC2, CDC25A, ZNF830, TYMP, MCMBP, SET, ACHE, TFAM, PRIM1, HUS1, DNAJC2, ORC1, ORC3, RAD51D, GINS1, RMI2, CDK1, E4F1, LRWD1, ORC2, RECQL, GINS3, RBBP4, MCM6, TERT, MGME1, NASP, SMARCAL1, MCM2, RAD9A, DBF4, CCNE2, RPA4, POLL, FHIT, CHEK1, TERF2IP, DTL, TOP1, MCM3AP, CLSPN, MRE11, CHAF1A, STRA8, DNA2, RFC1, SLX4, POLN, RAD9B, LIG3, CINP, RPA2, MCMDC2, DUT, FANCM, CCDC88A, RRM2, TEP1, PINX1, BRCA2, MCM9, RPA3, DKC1, MCM4, TICRR, MCM3, ATRX, CDC34, NUP98, PTGES3, SIRT1, RBMS1, LIG1, GINS4, SIN3A, ATR, CNOT12, POLD1, NFIA, FYRD1, FEN1, KIN, PRIM2, POLH, EGF, POLE2, UPF1, PPIA, REV1, CDC7, NFIB, NCOA6, SUPT16H, CDC25C, TK2, PCNA, BLM, BRCA1, RPA1, REV3L, RAD51B, SLBP, NEXMIF, CHTF8, RRM1, MCM7, DNAJA3, RUVBL2, TOP2B, POLD3, TONSL, SSRP1, CDT1, CHTF18, MCM5, PCLAF, RMI1, MCM8, PNKP, GMNC, GINS2, NAP1L1, POLA2, POLQ, RNASEH1, RFC3, SETMAR, POLD2, ATRIP, RAD1, MCM10, RFC5, CDK2AP1, RAD51, TERF2, POLA1, CDC45, WRN, SSBP1, CDK9, DSCC1, HELB, PRIMPOL, ING5, CHAF1B, POLE3, RAD50, TOP2A, RECQL5, NFIC, CDK2, MMS22L, POLE, POLK, POT1, KCTD13, RFC4, NT5M, PURA, BAZ1A, IGF1, SLC25A33, CDC6, RPAIN, ORC4, POLG, PTMS, THOC1, KAT7, POLD4, ZRANB3, RBM14, POLG2, TOP1MT, ING4, APEX1, PDGFB, RNASEH2A, INO80E, HMGA1, TERF1, ADRA2A, TIPIN, RBBP7, NOL8, ORC5, WRNIP1, NFIX, CENPS-CORT, POLI, REPIN1, RAD17, TNFAIP1, ORC6, RRM2B, TREX1, IGHMBP2, LIG4

Column: NIHMS830741-supplement-Sup_File1.xlsx-GO_0001816_Cytokine_Production-GO_0001816_Cytokine_Production
Caption: table describing the GO terms used and the lists of genes is provided in **Supplemental File 1**
Genes (116): CHI3L1, CCM2L, RUNX3, NFATC2IP, CD55, PIK3CD, LTBP3, FOXP3, S1PR3, G6PD, PCSK5, DBH, SEH1L, FOXP1, AZI2, TUSC2, CASP1, LYN, NFATC2, IDO1, IRF3, NLRC4, AGT, IL17F, PRKCD, PNP, IL18, BATF, ADAMTS3, IL1B, IFNAR1, KIT, NOD2, S100A9, RFTN1, VTCN1, MYD88, NOX5, LIPA, KLRF2, IRF7, LCP2, CCL19, CD46, IRF9, CD28, TXK, CEBPE, S100A13, PYCARD, PTGS2, IL1RAP, CRLF2, CXCR3, NOTCH1, SLC37A4, IRAK4, RASGRP1, TUT4, CMA1, TNFAIP8, GAS6, HEG1, TRIM56, RNF19B, S100A12, EOMES, NOTCH2, ITK, IL19, MS4A2, SLC11A1, CD226, STING1, RBPJ, RGCC, PLA2R1, PAWR, PLA2G1B, IL4, TLR4, NFAT5, MR1, GATA3, S100A8, CCR7, BTN3A1, REL, ADGRG1, IL12B, ASH1L, NLRP3, TREM1, HIF1A, GPAM, ABCA1, BTN3A2, TBK1, TRIM27, PTAFR, NOD1, STOML2, AVPR2, CD4, FABP4, TNFSF4, RAB1A, BCL10, MAF, LILRB1, F2RL1, PIK3CG, WNT11, HSPD1, DLG1, AIM2

Column: NIHMS830741-supplement-Sup_File1.xlsx-GO_0007049_Cell_Cycle-GO_0007049_Cell_Cycle
Caption: table describing the GO terms used and the lists of genes is provided in **Supplemental File 1**
Genes (1269): CDK11A, NTMT1, USP22, RPA1, DYNLT1, KLHDC3, HCFC1, ZWINT, ORC2, SMARCB1, UHRF2, PELO, MSH5, TET2, GTSE1, PTPRC, RAE1, CDC23, FANCG, UBE2E1, BRINP3, VCPIP1, CHTF8, STIL, PRKAR1A, POLA2, ANAPC16, C10orf90, BABAM1, ERCC6L, CDC123, C2CD3, PSMD6, GLRX3, CENPN, MRE11, HDAC8, PTPN11, AHCTF1, NABP1, SMC5, TENT4B, ARL2, SPRY2, CEP76, RAD50, PSMB11, PCNT, GTPBP8, E2F4, FKBP6, NUP98, BANF1, ARAP1, NDE1, ANAPC1, NUDC, H4C3, PRKAA2, CCNB1, PRKCB, RHNO1, RAB2A, POLA1, DGKZ, CHMP1B, PLK5, SOX2, ANAPC2, BAG6, RASSF2, FSD1, NDEL1, RSPO1, UBE2C, RPRM, SETDB2, AZI2, ROCK2, CD2AP, WTAP, SLC26A8, CDC20, STRADB, SPECC1L, GEM, FANCA, MCMBP, BANP, ENSA, USP44, CAMK2D, PRKAA1, PPM1A, LIN37, AUNIP, NUP214, CAB39L, DDX11, YWHAE, ORC4, MYH9, RAB11A, RBBP4, PLK4, STAMBP, PSMB1, ESCO1, MISP, TSG101, KLHL13, HAUS4, MNS1, INHBA, LMNA, ERN1, PSMA5, PDCD6IP, NUP188, ADAM17, SIK1, NUP93, GINS4, IRF1, REEP3, MACF1, SETMAR, JAG2, SKP1, PIM1, TIMELESS, NEK1, UHRF1, BEX2, DCLRE1B, SPDL1, RHOC, GAS7, SIRT2, CKAP2, FBXW11, EVI5, TRIAP1, PSMC3IP, SBDS, PPM1D, PSMD3, RBBP8, RRS1, RAB8A, KRT18, PIWIL1, TP53BP2, TAF1, KCTD11, H4C1, MAD1L1, PSMA2, BBS4, CAMK2B, CHAMP1, LZTS1, DHFR, PSMB8, SNX9, P3H4, TDRD9, TDRD1, NCOR1, CDC25C, KASH5, RBL1, BRCC3, FANCM, CEP126, FBXO5, GAS2L2, SOX11, PBK, SPC24, CHMP5, THAP5, AHR, FOXO4, PRKAG2, TEX19, KMT5A, TACC2, CCNE1, DPEP3, SASS6, PTEN, MITD1, CENPT, FBXW5, LIG3, EGFL6, MSH3, CCNF, SYCE2, RPS3, CLASP1, UTP14C, SMC2, CDKN1C, RBM7, SAC3D1, PSME4, CKS2, CIT, GFI1, PPP5C, SPRY1, EGFR, MARVELD1, ERH, RGCC, PYHIN1, PLCB1, POLE, SFI1, ARL3, BRINP1, PIWIL3, RAD21, PSMC3, CCAR2, CETN3, LIN52, NUP35, GAS2, H4C2, ZNRD2, E2F3, HSP90AA1, MAD2L1BP, MNAT1, TP73, CFL1, CSNK1D, MAEA, POLD3, GADD45GIP1, TUBA4A, KIF11, LRRCC1, NEK2, CAPN3, CENPH, RNF2, MTBP, RACK1, PRIM2, ARPP19, NOLC1, SPICE1, TRNP1, ABCB1, PSMC2, TADA2A, FYRD1, MAD2L1, NUSAP1, RABGAP1, SKA3, KIF15, DYNLT3, PINX1, GADD45A, RAD21L1, SPTBN1, DUSP1, RAB35, EMD, TFDP3, CDC73, MAP2K6, H4C16, PEA15, DMC1, CETN1, PMF1, CSNK2A1, YWHAG, HINFP, MAP4, PSMB4, MAPRE3, POLE2, COP1, CEP131, TPD52L1, NUP62, NEK4, RALB, PML, FBXO6, PSMB6, SPIN2A, TRRAP, RPS6KB1, CSNK1A1, KATNB1, PSMD14, NUP160, LATS1, ZMYND11, SPATA22, GMNC, BCCIP, CENPQ, FOXM1, KIF2B, USP33, CDCA3, UBC, PRKCD, CDC14B, POLD2, PPP1R12A, TUBGCP5, HSPA8, RFC5, CDK2, KMT2E, KIF2C, CEP63, TSC1, PSMB2, MARK4, CROCC, GPS2, TIPRL, UBR2, SPIRE2, TP53, PSMA4, GPER1, CDC5L, STAG3, GPSM2, PSMA6, SPAST, PRDM5, AK1, BIRC6, TREX1, CUL4A, BACH1, CEP192, FMN2, APPL1, NEK9, ZFHX3, KLF11, PDS5A, TUBB1, H4C6, RAD51B, STK11, CHEK1, NKX3-1, GSPT1, CINP, SPDYC, PRKCA, USP8, TSPYL2, CDCA2, RUVBL1, GAK, LFNG, PSMD11, CDKN3, EREG, EYA1, NUP155, CENPP, E2F2, TUBE1, SIAH2, POM121, HAUS6, PPP2R2D, RAB11FIP4, HDAC3, MDC1, MCM10, CDKN2C, ARL8B, PLK3, NEK11, PRKAR2B, B9D2, BORA, HSPA2, KAT2B, DYNLL1, LIG4, PSME2, TUBB3, CHMP4C, RB1CC1, SPO11, RAB11FIP3, GAS2L3, BLCAP, CENPO, MAD2L2, CEP70, TRIOBP, ZNF16, PLAGL1, EID1, SPIRE1, TXNL4A, CNTRL, NCAPD3, MYOG, GSPT2, TYMS, IQGAP3, RAD54B, PSMD12, WNT9A, PAFAH1B1, RFWD3, SKIL, TERF2, HSF1, TAOK1, ZNF318, UBE2D1, CCNH, PSRC1, MAP3K8, NCAPG, MEN1, ATM, RPA4, NUP50, ATF2, FASTKD4, HUS1B, MAGI2, MCM7, LIG1, GPR132, PIDD1, BUB1B, NLRC4, CENPK, TEX14, HAUS7, DNA2, SMPD3, HRAS, ANXA11, DTL, ANAPC11, CETN2, ARHGEF11, FANCI, CLTCL1, CENPC, RFC1, KLHL22, PRC1, CDC25A, PPP6C, DIXDC1, TAOK2, RANBP2, ZNF503, UBB, SET, DSCC1, KIZ, BRCA1, PPP1CC, PARD6B, CHMP2A, CCND2, DCTN6, CHTF18, PBRM1, CDC7, NEK8, MSH2, TICRR, RBL2, ROPN1B, DDIT3, AURKB, MCM4, SPDYA, CUL3, ANKLE2, CSNK1E, VPS51, RHOB, HELLS, CHEK2, RPS6KA1, PIMREG, PRKAB2, PPP3CA, OSGIN2, CRADD, MAP10, CPEB1, INTS3, HAUS8, CUL1, RBM38, MAPK12, INHA, PSMB10, BTG4, RFC2, APEX1, NUP58, CDC14A, PRKAG3, MAPKAPK2, PFDN1, CHD3, NCAPH2, BIN3, NUP54, CLTC, GMNN, H4C11, CDC16, PRIM1, NUP37, TMEM250, PRDM9, IRF6, TSC2, ANAPC15, RPTOR, ITGB3BP, PKD2, CCNB2, MAPK14, USH1C, RPS6, CTCFL, PSMD1, TPX2, KIF25, ECT2, CUL5, HMGA2, SON, CDK5RAP2, RAD17, CAMK1, DHCR24, DCLRE1A, SESN1, MEIOB, SKP2, CEP43, DLG1, H4C8, TACC1, JMY, UBE2I, CEP55, DCTN2, SYCE1, RIF1, ILK, E2F8, IL12B, RHEB, ARF6, DSN1, E2F1, TGFBR1, PRKACA, TP63, ZW10, GIGYF2, BECN1, MCM2, FBXO31, PRNP, PSMA8, TRIP13, CDC26, USP28, FZR1, PRKCE, CLASP2, BRINP2, LIN9, SGSM3, SIAH1, CGREF1, ATR, KIF4B, CEP57, GAS2L1, RPA3, MSH6, KIF3B, ITGB1, PTPA, RPS27, NOX5, PKMYT1, CDK20, NR2C2, CHFR, CEP152, CSNK2A2, GPS1, TTC19, CCNDBP1, RAD1, H4C12, SNX18, CACUL1, KIF13A, YEATS4, DDX4, ORC6, TUBGCP6, IL12A, RASSF1, CCNY, PPP1R15A, CENPU, PDCD2L, H4C15, CHD4, DDIAS, FAM32A, RNF8, EIF4E, KNL1, KIF20A, PRKDC, SEH1L, BRSK2, PLK2, HDAC1, PPP2R1A, SRC, PSMD5, PKD1, NEK7, CKAP5, RHOU, VASH1, PARD6G, PSMD7, KIF20B, MLH1, MCM6, KLHL21, PSMC6, AKT1, TGFB1, LIN54, NABP2, SMC3, PPP1CA, CUL2, GINS2, NSMCE2, PPP1CB, RASA1, MCPH1, BRD4, E2F5, HMG20B, IFNW1, TEX11, MAPRE1, CEP120, CABLES1, STAG1, BLM, TOP2A, SYCP2, CKS1B, SPIN2B, ANAPC4, POLD4, HBP1, REEP4, NUP153, FAP, WDR6, CHMP3, TNKS, PSMB7, IST1, CENPA, KIFC1, PHF13, USP16, CUL7, MLH3, ACTR8, LZTS2, NAE1, CDKN2B, PSMG2, CCNG1, GNAI1, APPL2, URGCP, KLK10, PHF8, SNX33, STK10, H1-8, RCC2, SMAD3, RALA, PPP2R2A, MAPK1, UBA52, ARHGEF10, MARF1, UBE2B, CTDNEP1, OPTN, CENPM, DBF4B, RPS6KA3, CCDC124, PPP1R1C, INCENP, INSC, SYCP3, CXCL8, PPP2R5C, RINT1, TAF1L, STAG2, CEP78, ERF, DIAPH2, NEK6, XPO1, FGF10, KLHL42, BIRC5, HAUS5, WEE2, MASTL, CCNT1, CDK7, MBD4, RAD9B, TMPRSS11A, H4C9, INTS7, RCBTB1, MAU2, ID4, PCNA, UHMK1, NINL, CCNK, WAC, CAMK2G, EP300, INSM1, TDRKH, DAPK3, UBE2L3, SDCCAG8, PSMF1, GOLGA2, SMC1A, GNAI3, TLK2, POC5, CASP2, REC114, DYRK1A, EIF4EBP1, CCAR1, ORC1, CAB39, PSME1, CENPL, PSMB3, USP9X, RSPH1, BRSK1, TEX15, TXN, RPS27L, MYB, FEN1, CIB1, SGO1, ACTR1A, DIS3L2, TPR, CEP41, PPP1R12B, GML, PTPN6, RAB6C, TFDP2, APC, KIF22, TEX12, CDK3, HJURP, CECR2, INTS13, SKA1, CUZD1, SKA2, PIM3, RAD9A, STMN1, BTRC, MAEL, ANK3, BABAM2, NPAT, USP17L2, NDC1, RAN, HAUS1, IFNG, TIPIN, UBA3, MAPK13, RPL24, H4C5, TP53INP1, DCTN1, MND1, ASZ1, RCC1, PARD3B, DMRTC2, BCAT1, CYP26B1, NASP, EML1, SACK1D, PSMD13, DCTN3, TUBA1A, ACTR3, NUP43, CDK6, SART1, KIF23, CEP135, MPLKIP, FBXW7, SUPT5H, SPIN1, ABRAXAS1, CAMK2A, HFM1, JTB, TUSC2, H4C13, CHMP1A, NPM1, TAF2, DST, TUBGCP3, ERCC4, PSMD10, SUV39H1, ZWILCH, CHMP7, MCM3, LATS2, FBXO43, CDKN2D, TUBGCP2, PSMB9, FIGN, ANLN, RANBP1, HORMAD1, PTP4A1, KATNA1, WASL, BOD1, PIN1, NEDD9, TTN, ACVR1, MEI1, WAPL, ESCO2, DMTF1, CENPV, PIWIL4, PSMA3, ING1, WEE1, TENT4A, INO80, SYCE1L, RAD51C, ZPR1, PCNP, TUBGCP4, CNEP1R1, ORC3, CCPG1, ACVR1B, ANAPC10, HGF, ACTR2, RRM1, PSMD9, CNTROB, TUBG1, TTC28, PKN2, SUN2, FBXL15, DAB2IP, AJUBA, MCTS1, ABL1, MOS, EZH2, TUBB4A, CTNNB1, E2F7, BARD1, PSMA1, BLZF1, PSMC1, H4C4, UBE2S, CDC6, STARD9, DTYMK, TRIM21, EXO1, CPAP, RECQL5, THAP1, ESPL1, SLC39A5, ODF2, OFD1, CDC25B, PLD6, WBP2NL, NUP133, PRCC, ALKBH4, NSL1, PRPF19, XRCC2, TXLNG, MELK, TCF7L2, CDT1, GAS6, APBB2, UNC119, EML4, AAAS, AURKA, NUP107, PSME3, RGS2, E2F6, PIK3C3, CRLF3, TOP3A, CABLES2, SMC1B, PSMA7, NEK3, MLF1, OIP5, FBXL7, PRPF40A, MDM2, CDK5, NUP88, CENPF, WNT10B, VPS4B, MEI4, PSMB5, NDC80, VPS4A, PHGDH, PARD3, LPIN1, SENP5, CCP110, HASPIN, BUB3, MAPK6, HORMAD2, CSNK2B, PTTG1, PARD6A, KIF4A, ARHGEF2, LLGL2, USP37, ID2, H4C14, FOXN3, CLSPN, MAP9, PNPT1, AURKC, MAP2K1, CHAF1B, RHOA, MCIDAS, MUC1, KDM8, ERBIN, RACGAP1, KIF14, MYBL2, MSH4, MYC, PRKAB1, HEPACAM2, ING4, RAB1A, GNAI2, STEAP3, ANAPC5, EPS8, DLGAP5, KLHL9, DICER1, SYCP1, H2AX, SMC4, HAUS3, CHMP2B, DYNC1LI1, SOX4, CENPS-CORT, MIS18BP1, KHDRBS1, CYLD, SPAG5, ORC5, SSNA1, MAPK4, RAD51D, PDS5B, APEX2, CDCA5, NUMA1, PIM2, GSK3B, NUF2, TAOK3, CDK14, NUP85, TERF1, DBF4, ATRIP, BRCA2, CLOCK, ZFYVE26, ANAPC7, TTK, KNSTRN, PAK2, KIF2A, CDK4, STRA8, NBN, CENPI, GAS1, BRIP1, UIMC1, TERB1, CLIP1, HEPACAM, APBB1, TRIM71, BRDT, RRM2, CDCA8, CCNA2, AKAP9, XPC, CENPE, NSUN2, CCDC87, HACE1, CCNO, PPP2CA, MKI67, SUV39H2, PSMD2, ZFP42, GORASP1, MAPRE2, SPOUT1, CCNG2, CHMP4A, MDM4, SPC25, CHAF1A, SMARCAD1, CCND1, TXNL4B, NUP205, NCAPH, RPS27A, CDK1, PIWIL2, MYH10, IER3, SGO2, RGS14, SLBP, REC8, FER, POGZ, CDC27, CUL4B, CHMP6, AVPI1, MCM8, PSMD4, RAD51, NES, ZC3HC1, LMLN, SUGT1, MIS18A, ERN2, CCNT2, E4F1, TTYH1, NUP210, THBS1, NAA50, IKZF1, CATSPERZ, CDC45, SYF2, OVOL1, FANCD2, CCNB3, HAUS2, PCM1, ARL8A, TXNIP, PSMC4, RASSF4, FLNA, MAPK7, NIPBL, BOLL, CTDP1, USP3, CDC34, SYCE3, MIS12, PPAT, CDKN2A, TFDP1, BRD7, DNM2, NFATC1, CDKN1B, TOP2B, GORASP2, MCM5, CEP164, PLK1, PRKAG1, MRPL41, RAD54L, NEDD1, ANAPC13, DYNC1I2, M1AP, HUS1, KIF18B, CDKN1A, BCL2L1, PPP2R3B, SYDE1, ZNF830, RFC3, MAPK3, SIRT7, ZNF207, CEP72, CCNE2, POLD1, PPM1G, CREBL2, TADA3, KIF18A, HTT, PSMD8, GINS1, CCND3, RPA2, KNTC1, TUBB4B, CEP290, PAX6, TUBG2, CEP250, CYP27B1, MAP3K20, EIF4G2, CCNA1, CGRRF1, ING2, STRADA, CALR, AKAP8, EHMT2, RNF212, DAXX, BUB1, USP39, ECRG4, RB1, CHMP4B, TLK1, PSMC5, NUP42, NCAPG2, TDRD12, PA2G4, TGFB2, RFC4, SLC2A8, TACC3, USP2, TUBB, RANGAP1, NCAPD2, KLLN, USO1, SEC13, NOTCH2, PRR5, CENPW, CCNB1IP1, ASPM, VRK1, DYNC1H1, CDK2AP1
